Paper: PMC3021792
Gene lists read by software from the paper's tables and supplementary files (Rummagene). Names were converted to human gene symbols, whatever the organism studied; row order is not kept.

Column: evq078.nxml--Unnamed_1
Caption: of the top 20 consensus motifs in humans matched similar location-specific motifs in zebrafish (**table 2**)  Comparisons between the Top 20 Ranked Location-Specific Motifs in Humans and Location-Specific Motifs in ZebrafishTFSP1TBPNFYCREBRESTZEB1ETSERF2HBPE2FZFP161NRF1NF-muE1YY1
Genes (10): CREB1, NRF1, REST, SP1, TBP, TF, YY1, ZBTB14, ZEB1, ZFP36L2
